Paper: PMC11588433
Gene lists read by software from the paper's tables and supplementary files (Rummagene). Names were converted to human gene symbols, whatever the organism studied; row order is not kept.

Column: JCMM-28-e70220-s001.docx-0-gene
Genes (57): PKM, RGCC, CTSL, FABP4, MT2A, TIMP1, TUBA1C, FN1, MIF, SH3BGRL3, ENO1, MT1H, CSTB, MT1X, RNASE1, CXCL5, CCL2, CTSD, MACROH2A1, FABP5, ERO1A, APOC1, CD63, CYP27A1, CD52, IL1RN, LGALS3, CD68, MMP19, CD36, SPP1, PPP1R14B, COXFA4L3, CTSB, GSTO1, MARCO, ATP6V1F, GAPDH, PHLDA1, LDHA, VIM, VCAN, FTL, GPNMB, TPI1, P4HA1, S100A10, FAM162A, PGK1, LGALS1, FTH1, FBP1, SDC2, CCL7, SLAMF9, PLIN2, MT1G
